Paper: PMC11314553
Gene lists read by software from the paper's tables and supplementary files (Rummagene). Names were converted to human gene symbols, whatever the organism studied; row order is not kept.

Column: nutrients-16-02413.nxml-Table_1-Gene
Genes (8): ADA, APRT, BCL2, HPRT1, JAK2, MSMB, SOCS1, STAT3
